Paper: PMC11931459
Gene lists read by software from the paper's tables and supplementary files (Rummagene). Names were converted to human gene symbols, whatever the organism studied; row order is not kept.

Column: NIHMS2056204-supplement-1.xlsx-S1-Bait
Genes (18): ABI1, ARL8B, CD58, CIP2A, DPCD, FANCF, IER5, MCM10, MIDN, RHNO1, RNF185, SGF29, SHLD1, SLF1, SPART, TASL, UVSSA, WHR1

Column: NIHMS2056204-supplement-1.xlsx-S1-Target
Genes (17): EGR1, ERCC2, FANCM, FIRRM, GINS4, GNAO1, IRF5, ITCH, KAT2A, MCM2, MCM3, NHSL1, POLR2A, SHLD2, SLX4, SMC6, TMEM259
